Paper: PMC7418398
Source: Rummagene, which extracts columns of genes from supplementary tables. Genes are given as human symbols even where the study used another organism, and not in the table's order.

Column: 12915_2020_830_MOESM4_ESM.xlsx-Sheet1-Protein
Caption: we genotyped 287 human liver samples and performed a genome-wide pQTL analysis for the 13**4**  Additional file 4: Data file S2. pQTL variants discovered in the human livers
Genes (635): PREP ACOT1 NACA EML4 HNRNPAB VCL GCLM AKR1C3 ENTPD5 ATP5PB TARS1 LUM HSP90AB1 HGD SNRPD3 RBP1 BPHL CRYZ WARS1 CRYM ETHE1 HSD17B11 GATM CALR NME8 BDH1 GPI GSTA2 PSMD11 RAC1 SERPINH1 ETFDH ACAA2 CYP27A1 ACOT2 ACSL5 SND1 ACSM2B CYP2A6 GOT2 NUCB2 HSPA8 ECI1 GSTP1 ECHDC3 ACLY FN3K ACTG1 GCN1 PLIN3 VTN SDHB SAR1B CNN3 GPNMB ORM2 FGA HAO1 TOM1 UCHL3 FXN TAGLN2 ACTR3 HSPH1 PFN1 COTL1 LASP1 SERPINA3 SHMT1 PCK1 FIS1 FBP1 FMO5 CIITA NUCB1 SCARB2 PPA1 LGALS4 CPT2 RAN APOB ATP5F1A LRRK2 LDHB OCIAD2 ECI2 SLC25A5 ATP5F1D RPL17-C18orf32 DDX3X EXD1 HNRNPA1 NQO2 HINT1 AOC3 ATP6V1E1 HBG1 ABHD14B YWHAZ ABCD3 DHTKD1 EIF2S3 TXN2 HSPA9 CRK SH3BGRL MCEE USP14 CAP1 ACSL4 LYPLAL1 SCP2 CSTA HSPB1 PARVA PSMD3 AKR1B1 PSMC5 PSMD13 GALK1 BCAP31 ACADVL ATIC SELENBP1 ATL3 RPS23 EIF3A GMPPB POLR2H GNMT HEBP2 APRT STARD10 CTSC DDAH2 CLTCL1 HRG EIF4A2 CYP3A4 AZGP1 FLNB CYB5R3 SEPTIN11 DBI PSMB5 ABHD10 AHNAK HNRNPH3 MIX23 CBR3 CA1 FERMT2 MACF1 GSTT1 CES2 RHOA TSN CYP2D6 ARG1 CTSA GSR LMNA GALM SUCLA2 TXN CORO1A HINT2 S100A9 IGLL5 HYOU1 TMSB10 PGM2 PCMT1 BPNT1 PCCA GSTK1 MX1 MCCC2 HBD LRPPRC FH ALDH16A1 AK2 HMGCS1 RPL9 LGMN CCT2 DPYSL2 PBDC1 SAA1 NUTF2 AGXT RPS13 DECR2 ACTR2 DDT HSD17B13 PSMB6 DPP7 SH3BGRL3 FLNA CTSS VDAC2 PRPS1 PRELP SERPINA1 TPP1 COX6B1 ENO3 PSME1 PGM1 AHSG FUCA1 VAPB CLU TKFC VAPA ISOC2 HEXB GRPEL1 BHMT TOMM70 PBLD FBLN1 FKBP4 C5 MDH2 S100A13 ALDH4A1 AADAC H1-2 ASMTL CES1 PSMD14 BKGD APOA1 ATP5PO GSN RTCB KRT18 PNP DHRS4 MTCH2 VDAC1 RPS18 STAT1 HIBADH RIDA GMFB PABPC1 TNC CAND1 APOA2 HAL NIT1 MPO PLPBP AKR1C2 EPHX1 AK3 GATD3 CALD1 RNH1 ALDOA CTSB CTSZ PRDX2 GSTT2B VARS1 LGALS3BP CLIC1 GALT HNRNPD PIR ABRACL MPST RPL8 ENOSF1 MIF ATOX1 HEXA SEPTIN7 CAPNS1 KCTD12 HACL1 COPS5 RTN4 ANXA6 LDHA C9 APOE CNDP2 PGD TTN TST CFL1 CAPN2 SPTAN1 KRT2 UGT1A4 TYMP COL6A3 ACADM SFPQ CP CFL2 ATP5F1B CTSL FAH RPS3A HSPA4 ANXA1 RAB11B SAT2 MGMT CTNNB1 ACADS CD81 PCBP2 MYL6 RPL7A NDRG2 ACSM2A MYLK YWHAE FKBP1A COL14A1 IPO5 PHB1 ABAT PRPS2 PLS3 AP1G2 RPL30 ADH7 GDI2 RBKS TXNRD1 FDXR NNT APOC1 MVD AMBP TMSB4X ERAP1 PRTN3 LAMP1 COQ9 CPQ ANXA2 GAMT MT2A GPX4 ADK ATP5PD LGALS1 RPS19 CYP2C19 RPL32 ABCB6 MT1H PTGR1 EMILIN2 RPS9 IARS2 TPMT ELAVL1 ORM1 YARS1 LRRC59 TPM4 XYLB MANF S100A4 AK1 TTR TWF1 AARS1 PHYH PCBD1 MTARC2 RSU1 CYP8B1 FHL1 SERPINF1 GCLC PNPO AMACR MPC2 ITIH4 FBP2 EPHX2 AFMID GALE MLYCD PYCARD TPM3 GLUD1 RHOC LPCAT3 SLC25A3 PRDX3 DDX39B GLDC SLC25A13 NPC2 SOD2 AP1B1 NUCLEOLIN FASN PEA15 CTH GC ME1 UGT1A1 CORO1B NIPSNAP1 UGT1A9 KATNAL2 LRG1 PSAP TTC36 CSRP1 PLD3 AKR1B10 SRSF3 SULT2A1 EPHA6 HADHB NAP1L1 RPS26 NARS1 PSMD12 GNPNAT1 PSMD1 HIBCH EIF4A1 ASAH1 NUDT5 CKB PON1 PSMB4 CYP3A5 UGT2B4 EIF3M MMAB GART S100A8 FAHD1 EHHADH BHMT2 PCCB QNG1 SCLY LCP1 CLIC4 CLYBL CYP2C8 ACSM5 MTPN ACAT2 GSTM3 MYH9 FGG FNTA ACAD11 RNASE2 CYP4A11 TXNL1 CROT HSPA6 TTC38 FABP3 SAR1A PSMA1 NDUFAB1 DCN SULT1A1 CLTC GSTO1 C4B USP5 RAB7A ACAA1 ACSF2 RAD23B SERPINC1 AGXT2 AASS SDHA HNRNPR RAB21 ARHGDIA KRT10 IDI1 HSPD1 ACTN4 CAT UBE2K DECR1 AGT GCSH ADHFE1 RPA3 TPT1 PFKL COL18A1 TKT CCT4 GPX2 MPC1 AK4 HEBP1 EIF3K S100A11 PEPD SPRYD4 QPRT FTH1 PARP1 EIF3E GGT5 CYP1A2 HADHA APOD OTC COMT LONP1 DLST RNPEP OGDH HP MAP4 S100A6 DUSP3 GSTZ1 MYO1B ENO1 LTF ARSA TAGLN ALDH5A1 B2M GSTM1 AKR1D1 HSPE1 TGM2 CNN2 LBP SDS ALDH1B1 LAMP2 ACO2 FERMT3 PRDX4 PRSS1 PKM GCDH UGDH EIF2B1 BLVRB TGFBI VIM UMPS CYP2E1 MAT2A NHERF1 FGB ACOX1 EIF4G1 RBMX GCKR RMDN3 LIPA AGRN GGH NAGA FSCN1 PRDX5 PTMA ATP5MG CTSD HPD FTL ALDH7A1 SAMHD1 DDAH1 AKR1A1 ANP32A GYG2 CTNNA1 FDX1 PIPOX HPX PSMC2 ACSS3 TAT HSD17B4 DIABLO CS GLUL RAB14 CAST ACO1 PLEC PPP1R7 DDB1 SBDS NAMPT SHMT2 OAT MTHFS AKR7A3 ARHGDIB TACO1 GK2 HMOX1 ALDH6A1 RAC2 JAK3 LPP PSMD4 F2 PSMD5 CYB5A KRT8 A2M HK1 MACROD1 ACOT13 HAAO SERPING1 FDPS UGT2B15 LAP3

Column: 12915_2020_830_MOESM2_ESM.xlsx-Sheet1-Protein
Caption: A total of 1508 proteins were absolutely quantified in **2**  Additional file 2: Data file S1. Protein concentrations in the 287 human liver samples
Genes (1489): TTC36 RAB21 D2HGDH BDH1 RSU1 MT1H PRRC1 CNN2 HSPA4 HADHA SEPTIN11 CRIP2 RNPEP GSTP1 TUBB2A RPS2 HRG MGST1 MZB1 SNTB1 RBP5 LYPLAL1 PSMD8 FAH BPGM ECHDC3 RPL17-C18orf32 ACY1 SLC4A1 CDC37 SORD ADI1 RPSA PPP1CA ORM2 ACADM FH PSMC6 TXN2 DIAPH1 ANXA5 RPA3 DBT ACTN1 EMILIN2 AK4 GCDH MPO GNMT UGDH SLC25A13 ATP6V1A ANP32A RPN2 XDH HPX RTN3 PSMB8 COX7C LUM MTPN NUCKS1 GLYATL1 RPS16 ATG3 RPL10 ADH7 MPI FKBP5 SLC25A4 CLTCL1 TXNL1 LMAN2 PSMB5 ACSM2A HEXB PYCARD SULT1A1 CPSF1 HSP90AB1 DDB1 GOLPH3 HEBP2 RPL14 EPRS1 NAPA HINT2 RPL3 SOD2 ADRM1 HADHB AGL EIF4H DSP CPQ GLO1 DPYD STAT2 GDI2 TNC POR CPSF6 EIF3D HBA1 NME8 ADH1C CTH CAST C1S NANS PHGDH CNP TUBA1B SND1 FABP1 PON3 CORO1A KRT7 VWF CTSA IPO5 SLC25A5 SCMH1 HAGH PTER ALDH9A1 AP1B1 ACADL HSD17B6 LAP3 A2M THNSL1 SAR1A PPIL3 PSMF1 DDX3X TKT GSS ALYREF DNPEP MLYCD GRPEL1 PRDX4 NLN OSTF1 RPS8 TIMM13 TOLLIP UBE2L3 SELENBP1 AMBP YARS1 SRP72 BCAP31 PEBP1 EPHA6 ACSS3 RAP1GDS1 DDX1 ACLY DHRS7 DCN ARSA CYP1A2 AK3 NADK2 CBR1 BGN RNH1 PSMD6 DIABLO GSTM3 PTMS BZW1 LANCL1 RAB7A PSMC1 NDUFA10 ADH1A HSD17B11 TPP2 CYP4F11 UCHL3 ELAVL1 JUP CTSD ARPC3 MRPL49 EIF2AK2 FLNA TMED9 RPL27A MACROD1 PIR CSE1L STRAP S100A13 RANBP1 TAGLN2 CYB5A C5 PGRMC1 SUCLG1 TMT1B APOE ASMTL PDIA4 RPS13 LCP1 MYL6 ANXA6 AHSG PSMD11 CACYBP CCT3 UPB1 ALDOB CAMK2D MAOA C4B CCT8 PLS1 UGT2B15 GOT2 COASY KRT4 HNRNPC AHNAK BHMT DHRS1 NDRG2 EEF2 SULT2A1 PSMD1 PRDX6 LAMP2 ACTG1 LIPA MIF LYPLA1 CTSC ATL3 ARPC1B STARD5 ERP44 IPO4 ACSF2 PSMC2 GIMAP4 AIMP1 PCK2 ATP6V1G1 SFPQ ACSL1 YWHAQ CORO1B PAFAH1B1 ACAA2 TNFAIP8 SRP68 GMFG RPL37A GLDC PBLD ACOT13 ADH5 ARL3 PON2 HSPG2 ENOPH1 SCLY ACADVL APEX1 TTR HIBCH NACA CCT2 IDH3A ESD U2AF2 ACADSB CP APOC3 POLR2H ATP6V1F SSB DSTN TARDBP TYMP GCN1 PPIA EIF3I COPS7A CYP2D6 HBG1 C1QBP RPS27L HMGCL ACOT2 PRXL2A ATP5F1D YWHAZ EEF1D PRDX5 COX7A2 NNMT RALY NPM1 LSS UBE2K CYP3A7 GAMT CLTC MATR3 A1CF CAPNS1 HAO1 COPS3 LRRK2 CYP4F2 GDA KPNB1 HAAO PCK1 GALT FTL MGLL SYNE1 AKR1C1 FERMT3 EIF4G1 RPS14 LPCAT3 SBDS VAPA ACAD11 FABP4 UBE2V1 EIF3B RPL19 FIS1 STARD10 RBM3 H4C1 ECH1 FMO5 LARP1 PSMA7 FNTA CPNE3 HSD17B10 SUMF2 FABP3 MCEE DPYSL2 DHCR24 ATP2A3 VPS29 DDAH1 ACTBL2 CSTA RPS10 SAT2 FAHD2A BAAT RBBP9 CKB CD14 NUDC CS HSPB1 KRT8 COXFA4 SERPING1 TPP1 ACTN4 ITGB1 ACO2 AKR1C2 TUFM COX5B HEBP1 NUCB2 CYB5R3 RPS11 CLIC1 NDUFAB1 KHDRBS1 YWHAH SEPTIN9 CRYZ LMAN1 IARS2 PMPCA APOC1 CAPZB PRTN3 PYGB RPS27A HMGCS2 SERBP1 ATP5PO ILK BIN1 APMAP RPLP2 PDXK SETX ACTR2 GSDMD IARS1 COX6B1 SYNCRIP ISOC1 GGCT SPTBN1 ERGIC1 PTMA CMPK1 CTNNA1 CAP1 OPLAH TECR RPS15 PC MAOB NQO2 ARF6 LMNA GNPNAT1 PDCD6IP GLUL PGLS CRYM MAT1A HACL1 PCCB RAB5C EIF3M ACAT2 HNRNPA3 ANP32B HNRNPR CMBL A1BG SKIC8 SLC25A1 S100A11 STBD1 LAMP1 SCP2 PRODH2 HSD17B2 HSD17B8 ABCD3 HDHD2 GBE1 AKR1B10 GMPPA ALDOA PSMD2 PPP1CB RPS17 SERPINF1 AASS GPX2 KCTD12 GSTK1 LRPPRC ENO3 RPL13 ANXA7 GALM UBA6 FGGY CCT5 MSN PSME2 IAH1 PARK7 ACP1 CAT COMT COPG1 PRKAR1A GCLM COQ9 COPB1 DBNL CLU TMEM33 MTCH2 AKR7A2 TTC38 HSD11B1 CCAR2 PSAT1 HNMT ACSL5 LACTB2 CYP8B1 SULT1B1 TMPO GSTA2 ADH4 HINT1 PGM1 AGXT REEP6 AMACR VDAC1 DCPH1 HDGF CAPZA1 HNRNPH1 LDHA MGST2 IMPA2 HNRNPAB VDAC2 ARHGDIA IDI1 TCP1 HDHD5 ALB UQCRC2 IDH1 RPS21 COL18A1 ARCN1 CLINT1 GANAB L1TD1 HNRNPU TXNRD1 TRIM25 CALD1 DLST SERPINB6 NAGK RAB10 TACO1 TWF2 ADSS1 RPL31 PGRMC2 DDX39B SRP14 ALDH6A1 GNB2 FASN ACSM3 GLB1 YWHAG CPVL H6PD UAP1 RPS4X GSTM2 APOB DCXR C1R GFPT1 CYC1 APEH PAICS BTF3 HSDL2 PPA2 ME1 SUB1 CCT6A GSTM4 VTN HACL2 KRT18 EIF3F EIF6 CA2 ILF3 AP2A2 PRPS1 IQGAP2 XPO1 NNT PSME1 PTGES3 HSP90AA1 PRDX3 PCBD1 ILF2 HNRNPA0 PMPCB PAFAH1B2 CDK5RAP3 HP SIAE TTPA ACTR1A LACTB FLNB ITIH4 LSM8 CRK ALDH2 VIM ACOT1 PSMB4 RPS18 EIF3H SNX6 AKR1A1 UGT2B4 GSTA1 NQO1 NIT2 ASS1 CARS2 RPS3 GPX1 UGT2B7 ETFDH UGGT1 UFM1 ARF4 ACOX1 MT1G HOGA1 USP14 ALDH5A1 ARHGDIB UGT2B10 SEC22B RPLP0 GLYAT HPD GAPDH RPS15A BID NONO CFL1 PCYT2 RPS5 EPHX2 NPC2 RPL12 COL6A3 HNRNPM UBE2L6 KARS1 TPM3 EIF2B1 AOX1 PICALM SHMT2 GGACT PSMD7 CD163 CAPG GPHN EPHX1 EIF4E ATP5ME MTARC2 ERP29 KHSRP CAPN1 UROD HACD3 PHYH TBCA FGA GLS2 RPL35 MPC2 BANF1 NUCB1 KNG1 CYP3A5 PRKCSH GMPPB FDX1 OCIAD2 LRRC59 GATD3 ATP5PB HBB SEC23A MAP4 CPOX CTSB F2 C3 TBC1D24 MGST3 PLPBP GIPC2 NAMPT RGN AARS1 CYP2A6 SDHB EEF1B2 RPL30 PYGL COPA SNRPD1 PSMA2 ABHD10 LBP RBP4 GSTO1 COX4I1 NUTF2 CTSL CYP2C19 HNRNPA1 APOA2 PLD3 NMT1 DPP3 GCSH HSD17B12 RTN4 PREP GALK1 MAVS PEPD TARS1 RRBP1 RPL18 ST13 AIMP2 F13A1 UFL1 DNAJA1 RPL18A TALDO1 HSPA6 UMPS KLHL30 PRKAA1 HSD17B4 EIF5B ABHD14B CES1 ECI2 PCMT1 BROX SFXN1 PLIN2 PSMA5 TUBA1C IPO9 CD274 STAT3 INF2 ETFB EHHADH ANXA11 OXSR1 HK1 NUCLEOLIN STAT1 EML4 ATIC MX1 SRPRA SEC24C UGT1A3 CNDP2 SUCLA2 RAC1 PRCP RCN1 FGB MAPRE1 KIF5B PPP2R1A FLOT1 HSPD1 CRAT SLC25A11 TPMT PLIN3 HSPA8 GCLC ALDH1A1 TAGLN ADHFE1 ECPAS FUBP1 RPL13A DECR2 CPSF7 BLVRB BHMT2 HSPH1 HSPB6 GALE CBR3 GLUD1 DPP7 VAT1 CTSZ DPY30 MTHFD1 ABCB6 ARPC4 PBDC1 USO1 PRKAG1 AKR1C3 PPM1F QNG1 PPP1R7 PSMB2 ATP5PD TRAP1 FKBP3 ARHGAP1 MPC1 GSR COPS5 SEC24D PRPS2 LGALS4 SEPTIN7 XPNPEP1 LGALS3BP AP2B1 PGAM1 LRP1 ETHE1 PDLIM1 DPYS KATNAL2 CARHSP1 TST DAZAP1 BKGD CTSS PRKAR2A TF GSTT1 PSMA4 RBMX PSMC4 TXNDC5 CPPED1 MMAB SURF4 CCS TSN EPS8L2 GLRX SUCLG2 GPD1 EXD1 CD44 UGP2 P4HB ERAP1 H3-3A CLUH ALDH8A1 COMMD4 MT-CO2 C4BPA ASPDH LASP1 PMM2 CARS1 RDH16 EIF5 TMEM205 MCCC2 CA1 HSP90B1 GSTT2B CHCHD2 TUBA3C PSMA1 PRPSAP2 SH3BGRL2 LPP RAB11B TTN PON1 CLYBL S100A12 PARVA PABPC1 RPL7A CORO1C AMDHD1 TMED10 FDPS FBP2 PDIA3 B2M GLRX3 ATP5F1C CYCS PPA1 ADD1 CRYL1 NHERF1 PSMC5 ASGR2 EIF2S3 USP5 PAPSS2 ACSL4 ASGR1 NT5DC1 RPL23 MT2A VPS35 NIPSNAP1 SHMT1 FN1 LARS1 FMO3 LGALS1 PSMB6 ORM1 PEA15 TUBB4B FBP1 SARDH CCT4 PDIA6 AIFM1 HMGCS1 RAB2A PFKL CBR4 APRT ALDH4A1 MANF CYP2B6 NAGA BPHL RARS1 RO60 ANXA1 AP1G2 BUB1B AADAT EZR FUCA1 MDH2 AFP KRT19 COL14A1 PGD CSRP1 PCCA TGM2 SAR1B MIX23 ALDH1B1 FDXR VARS1 NUDT5 EEF1G PSMC3 IDH2 TMT1A SLC27A5 TFG BCKDHB PRKACA GPX4 MAPK1 TMSB10 ALAD LCN2 CDA UGT1A1 OAT PSMB3 TIMM8A LIMA1 STOM PTBP1 OGDHL FSCN1 CYP2C8 GBP1 SRP54 TXN MAT2B LSM12 EPHA2 FKBP2 ARF1 ATP6V1B2 RPS19 KHK GSN OLA1 ATP5F1B AKR1C4 SPRYD4 TAT LRG1 PPIF CEP290 NSDHL RBP1 SH3BGRL CFI ACADS ACSM5 IFI16 ANXA2 MTHFS VAPB NPEPPS ATP5MG S100A8 ABHD11 PSMD4 IGLL5 RACK1 H1-2 CANX FHL1 ABAT ITIH2 HNRNPA2B1 RPL9 ECHDC1 S100A4 KTN1 C9 PKM RPL21 GUSB ASAH1 MTAP RPL28 FTCD COX5A CYP51A1 CFH SLC27A2 PTGR1 GNB1 PCTP PARP1 MSRA AKR1B1 RTCB GART DHRS4L2 ACOX2 GMFB LIMS1 SLC25A15 AADAC RPS6 AK1 RAB1A YWHAB FGG TUBB SRSF7 HBD DARS1 FKBP1A RPS3A RPL10A RPLP1 SDHD FUOM GRHPR SEC24A SDS PRELP CES2 CAPZA2 MYDGF PDLIM5 RHOA SKP1 PRKDC ITIH1 EIF4A2 EIF3L AK2 CAND1 CUTA DNPH1 DDAH2 SCCPDH LTF DMGDH UQCRH DDX17 TGFBI KYNU PAH XYLB SPR DHTKD1 ENTPD5 PSMB9 MACF1 RAD23B AGRN ENO1 HDHD3 MFAP4 HEXA HSPE1 TUBB6 RNASE2 S100A6 RMDN3 TXNDC17 FBL G3BP1 ACSS2 PHB1 AKR1D1 RPS24 EIF3K PDHB ISOC2 FBN1 SAA1 HADH GSTM1 RPS26 ACAA1 GSTZ1 PSMA6 PGM2 NAP1L1 SERPINA1 LSM2 SLC2A2 SEC31A SRSF3 GYS2 TPM4 SCFD1 XRCC5 PSMB7 CLC UQCRC1 GC UBE2N KRT1 PSMB10 PTPA SCARB2 AGT DECR1 EMILIN1 HSPA5 HNRNPF IQGAP1 PIPOX PPIB EIF3E ATP6V1H GNAI2 CLNS1A SLIRP CFL2 POLR1E PSMD5 MVD DBI RPL32 SAMHD1 SOD1 G6PC1 SNX5 CAPN2 RAC2 FKBP4 APOD EFEMP1 THBS1 AFMID GGT5 HMGB1 HMOX1 SQOR TPI1 UROC1 COPZ1 POFUT1 ETFA GPNMB RPS28 MB CTNNB1 LDHB ATP6V1E1 MCCC1 ADH1B GAA ALDH1L1 DLAT RPL11 MYH9 ALDH16A1 ACTR3 SELENOO UGT1A4 TOMM70 ACAT1 EIF1 AOC3 RPL22 RHOB RPS12 PSMA3 SLC25A6 DCPS RPL27 BDH2 RPS9 PLEC XRCC6 RPL24 NDUFV2 QDPR CRP GPT HNRNPDL QPRT ASL ARG1 HDAC6 DHRS4 PKLR SNRNP200 SH3BGRL3 PRPF19 NSF RAB1B RIDA APOA1 ATP5F1A COPB2 ECI1 SEPHS2 DUSP3 NIPSNAP3A OTUB1 AHCY SNX3 CCT7 HBG2 ERLIN2 CYP2C9 GNPDA1 ADK ENOSF1 HAL RPL15 PSMD12 ATOX1 KPNA4 PSAP LGALS3 PCYOX1 MYLK UBA1 ARPC2 CALR ARIH2 NAXD WDR1 DCTN2 BCL2L13 RPL6 HNRNPH3 SDSL DCUN1D1 NME2 TWF1 FAHD1 RTRAF JAK3 TUBA4A ADH6 BPNT1 PGK1 ERO1A RBKS DHCR7 PABPN1 EEF1A2 CIITA WHAMM NARS1 ECHS1 EIF5A CAVIN1 RPL7 EHD2 KRT9 CLIC4 OTC HSD17B13 CYP2E1 GFUS FABP5 KRT10 LYZ ALDOC HGD PSMB1 NHERF2 RFXANK GK2 PFDN5 ACSM2B GCHFR FERMT2 EDF1 SLC25A3 YBX1 PNP TKFC ALDH3A2 CSTB ACSM1 ARPC5 TPT1 RPN1 TXNRD2 LDHD PCBP1 NIBAN2 TOM1 YWHAE NME1 MTTP CD81 CYP27A1 HSPA9 RPS25 HNRNPD NSFL1C MYO1B FXN RPA2 CPS1 GATM RDX APCS RAB14 GPS1 CPNE1 FTH1 ALDH7A1 GGH SDHA MDH1 OGDH HDLBP VCP SNRPD3 FBXO2 HPRT1 AP1G1 LGMN DYNC1H1 IVD GYS1 CYP4A11 S100A9 CROT RPS23 PCBP2 CYP3A4 SPTAN1 GOT1 MPST RPL23A C8orf82 FBLN1 ACAD8 RPS7 ACTB DHX9 MVP WARS1 LTA4H BBOX1 MMUT CPT2 UGT1A9 ACACB UBE2V2 ACO1 RNASET2 PFN1 ADD3 EIF3A DLD SRP9 PSMD3 SERPINC1 NAXE HNRNPK FGL1 GPI COPE SERPINH1 HK3 TMSB4X SLC25A20 LONP1 PLS3 REXO2 SUOX PRSS1 LHPP PHYKPL GLOD4 NAGLU DDT RPS20 DDRGK1 AZGP1 ABRACL EIF3J NAP1L4 CMAS MGMT CREG1 AKR7A3 FN3K HIBADH CDC42 RHOC SOD3 DDOST SERPINA3 VCL PECR MAT2A PSMD14 PRDX1 PRDX2 PNPO GCKR GYG2 ERH DAO NIT1 ANXA4 HPGD KRT2 PHB2 RPL4 RPL8 PGM3 TLN1 NAPRT CNN3 SEC14L2 PHPT1 EIF4A1 PA2G4 TPD52L2 PRPSAP1 G6PD RPL5 ECHDC2 PSMD13 HYOU1 COL6A1 ARPC5L STIP1 RAN TFR2 AGXT2 COTL1

Column: 12915_2020_830_MOESM7_ESM.docx-0-pQTL_signal_1
Caption: DDAH2, GSTA2, and CNDP2 were colocalized with the previously reported eQTL variants (Additional file **7**)  Additional file 7: Table S1. Colocalization of pQTL and eQTL signals. Additional file 7: Table S2. Colocalization of pQTL and GWAS signals. Additional file 7: Table S3. Gender and ethnicity of human liver samples
Genes (8): GMPPB HAAO DECR2 CNDP2 GSTA2 ETHE1 QPRT DDAH2

Column: 12915_2020_830_MOESM7_ESM.docx-0-eQTL_signal_1
Genes (7): HAAO DDAH1 DECR2 ETHE1 GMPPB QPRT CNDP2

Column: 12915_2020_830_MOESM10_ESM.xlsx-Sheet1-Protein
Caption: 595 regulators within protein-coding genes and non-coding RNA genes for 394 proteins (Additional file **10**)  Additional file 10: Data file S4. Regulators of hepatic proteins predicted by genomic enrichment analysis of pQTL variants. Predicted regulators include protein coding genes and non-coding RNA genes
Genes (388): ERAP1 TKFC ETHE1 ATOX1 HEBP1 DDB1 OAT ATP5PO RPL7A ABHD10 AMBP BHMT GGH NPC2 CTSS RAC2 FTH1 GMPPB AMACR MTCH2 AGRN XYLB SERPINA3 SEPTIN7 PNP AARS1 MLYCD SHMT2 ATP5PD PREP GMFB GK2 ME1 HAO1 ATP5F1B GSTZ1 STAT1 ARG1 BPNT1 ACADS SERPINA1 TOMM70 VDAC1 FXN RBMX AHNAK HSPE1 GCN1 B2M ALDH16A1 SDHB AOC3 CYP27A1 TXNL1 KRT2 CRK CAPNS1 AKR1A1 CSTA MGMT GALE GCLC EPHX1 GNMT LPP GSTM3 LGALS1 PSMD3 GSTP1 ATP5MG PLS3 ACSM2B COMT PRSS1 ACTG1 TPT1 F2 CORO1B YARS1 MYO1B RNASE2 HINT1 DECR1 ACO2 SAT2 PRTN3 TKT LRRC59 TTN DDX3X EMILIN2 TNC LMNA PSMD12 RMDN3 UCHL3 S100A4 SLC25A5 APRT PCCB AGT SCLY CES2 ACOT1 MYH9 RPS13 AP1G2 EIF4G1 LBP DPYSL2 PTMA PRDX3 ACSF2 CAST FLNA HIBCH MPC2 TAGLN2 MTHFS ACSS3 EIF4A2 GNPNAT1 HAL MACROD1 CA1 USP5 NIPSNAP1 AKR1B10 PEPD FDXR SBDS ACADM FKBP4 SAR1A MT1H PRPS2 CRYZ TTC38 SULT2A1 SERPINF1 PRDX2 HSPD1 TARS1 CLIC4 PYCARD KATNAL2 C4B TPM4 NAGA FAH SAMHD1 NNT FGA AGXT RAB14 FGG GPX4 ARHGDIA SND1 CNN3 RIDA HP MIX23 GSTA2 MPC1 SULT1A1 HMOX1 RAB21 RHOA COQ9 GATM UMPS ACTN4 S100A9 MYL6 ENOSF1 EHHADH AKR1C3 BKGD TTR VCL BLVRB CNDP2 MCCC2 APOC1 DUSP3 GLDC ATP5F1D HSD17B11 VDAC2 RAB11B YWHAE A2M RPS26 ACSM5 PRELP AP1B1 UGT2B15 ANXA1 FKBP1A ADHFE1 EIF2B1 ENO1 PGD PLPBP CYP2A6 GALM MIF HSPA8 CAPN2 RNPEP CALD1 PON1 FGB SDHA CYP3A5 ARSA MDH2 FH PSMD5 LDHB PLD3 EPHA6 PARVA SEPTIN11 CCT2 PSMD14 LIPA SH3BGRL TMSB10 PSMB6 JAK3 PPP1R7 DBI PFKL CPQ BPHL CPT2 GPNMB HBD RPL32 LRG1 ETFDH ATIC LUM SDS PSMD4 CKB CORO1A PSMB4 TXNRD1 ABCB6 HSD17B13 GRPEL1 TAGLN USP14 WARS1 ARHGDIB MAP4 AFMID PBDC1 DECR2 GYG2 PRPS1 NUDT5 HINT2 RPL30 ORM1 HEXA VAPB BDH1 ALDH5A1 SAR1B PSMC2 RHOC MPO ANP32A EPHX2 DDAH2 ABAT PCCA ALDH6A1 MPST CLYBL FBP2 AKR1C2 NIT1 RBP1 AGXT2 SUCLA2 MACF1 NUCLEOLIN RPS3A TSN ECHDC3 PBLD NUCB1 HBG1 RPS9 HAAO S100A11 SLC25A13 RPL8 FAHD1 QPRT COL18A1 EIF3K ACLY AK1 GCDH HACL1 FERMT2 ORM2 NUCB2 DCN CLIC1 HADHB CP RAD23B SHMT1 GSTO1 DDT DHTKD1 SPRYD4 LTF FHL1 S100A13 HSPA6 GLUL ALDOA CYB5A VIM ITIH4 TPMT CYP2C8 PKM ATP5PB PRDX5 CIITA TMSB4X HNRNPH3 C5 ATP5F1A GALT LONP1 AKR1D1 CTSD HRG SPTAN1 ACSL4 HEXB PGM1 MMAB RTN4 PTGR1 CYB5R3 QNG1 PCK1 ANXA2 PNPO AKR7A3 CYP2D6 HPD SELENBP1 SFPQ CALR DLST ISOC2 GSN PEA15 GSTT1 MANF CYP3A4 GCKR DDAH1 HPX BHMT2 SERPINC1 SLC25A3 ALDH7A1 COL6A3 CFL2 ACO1 NME8 HIBADH GSTT2B NQO2 CNN2

Column: 12915_2020_830_MOESM11_ESM.xlsx-Sheet1-Protein
Caption: rs numbers. We found that 131 pQTL variants mapped to 201 traits (Additional file **11**)  Additional file 11: Data file S5. Interactions among pQTL variants, proteins, and traits. The pQTL variant-protein interactions were discovered by pQTL analysis. The variant-trait interactions were obtained from the GWAS Catalog, ClinVar and PharmGKB databases. The protein-trait interactions were discovered by the integrated pQTL and trait-variants analysis
Genes (67): PTMA SAT2 GART TPMT PCCB HAAO LGALS1 FBP2 HPD EPHX2 PRDX3 OAT CPT2 PNP FDXR PSMD4 MAP4 GSTA2 GLDC LMNA GCDH DECR1 GCKR GGH ACADS SERPINA3 PCCA NQO2 FAH ENOSF1 TPM4 ABCB6 YARS1 SULT1A1 SLC25A13 ALDH5A1 ARSA DDAH2 PGM1 VCL MMAB DLST SULT2A1 S100A11 AGXT2 VDAC1 PSMB4 PRDX2 HSPA6 CYP2D6 COQ9 HSD17B13 NHERF1 DDB1 SHMT1 DDAH1 ERAP1 GNMT CTSD SERPINC1 BHMT PCK1 PNPO SFPQ ORM2 COMT AKR1A1

Column: 12915_2020_830_MOESM11_ESM.xlsx-Sheet1-Literature_Gene
Genes (63): ADH5 DPYD BHMT AKR1B1 CPT2 COL18A1 PEX6 GCDH PEX2 MYO15A DDAH1 NQO2 MVK GSTA1 MMAB LAMC2 SH2B1 ERAP1 HSD17B13 BCHE FREM1 ADH7 PLPP4 CLN6 ALDH5A1 PNP SLC12A6 ADH1C SHBG CHST3 AGL ADH4 COMT CPS1 ZNF469 NBN HAAO NPHP3 ENOSF1 FBP1 HABP2 TPMT PSMD9 FXR2 ARSA ERCC6 PNPO ANO10 VWF HPD ATXN2L AKR1A1 PGM1 SULT2A1 UCN ADH1B SIL1 TMC1 ATP2A1 NHLRC1 ACADS AGXT2 FAH
